Paper: PMC9076915 (part 2 of 4)
Source: Rummagene, which extracts columns of genes from supplementary tables. Genes are given as human symbols even where the study used another organism, and not in the table's order.

Column: 41523_2022_428_MOESM4_ESM.xlsx-Differentially_expressed_genes-Gene
Caption: a strong enrichment of two stem-cell-associated gene signatures in post-treatment samples (Supplementary data file **3**)  Supplemental data set 3
Genes (2488): ABCA1, ABCA10, ABCA3, ABCA4, ABCA6, ABCA8, ABCA9, ABCB5, ABCC4, ABCG2, ABI3BP, ABL1, ABL2, ABTB3, ACAD9, ACADL, ACAN, ACBD7, ACER2, ACKR1, ACO1, ACOT4, ACVR1, ACVR2A, ACYP1, ADAM12, ADAM22, ADAM23, ADAM33, ADAMDEC1, ADAMTS1, ADAMTS16, ADAMTS2, ADAMTS20, ADAMTS3, ADAMTS5, ADAMTSL1, ADAMTSL4, ADAT3, ADCY1, ADCY2, ADCY5, ADD3, ADGRA2, ADGRD1, ADGRF1, ADGRL2, ADGRL3, ADORA2B, ADPRM, AEBP2, AEN, AFAP1, AFF1, AFF2, AFG2A, AFP, AGL, AGMAT, AGPAT3, AGPAT4, AGR2, AGR3, AHDC1, AHNAK, AHNAK2, AHR, AIMP2, AK2, AK5, AKAP11, AKAP12, AKAP13, AKAP19, AKAP6, AKAP8, AKR1A1, AKR7A3, AKR7L, AKT1, AKT1S1, AKT3, ALAD, ALDH1A1, ALDH1A2, ALDH1L2, ALG3, ALKBH7, ALKBH8, ALPL, ALX3, ALX4, AMOT, AMOTL1, AMOTL2, AMZ1, ANAPC11, ANGPTL1, ANK2, ANKEF1, ANKFY1, ANKRD13D, ANKRD18A, ANKRD33B, ANKRD53, ANKRD6, ANKS1A, ANKS6, ANLN, ANO6, ANOS1, ANTXR2, ANXA1, ANXA3, ANXA4, AOX1, AP2S1, APC, APCDD1L, APEH, APOD, APOLD1, APPL2, APRT, ARB2A, ARC, ARFGAP3, ARFGEF2, ARHGAP10, ARHGAP11A, ARHGAP11B, ARHGAP12, ARHGAP20, ARHGAP21, ARHGAP23, ARHGAP24, ARHGAP28, ARHGAP36, ARHGAP5, ARHGEF10, ARHGEF25, ARHGEF38, ARHGEF39, ARHGEF4, ARHGEF40, ARID1B, ARID5B, ARL10, ARL3, ARL4C, ARL6IP1, ARMCX4, ARMH4, ARNT, ARPC3, ARPC5L, ARRDC3, ARSK, ARSL, ASAP1, ASCC3, ASF1B, ASH1L, ASNS, ASPA, ASPM, ASPN, ASPRV1, ASTN1, ASXL2, ASXL3, ATAD2, ATAD3A, ATF3, ATF7, ATG9B, ATL1, ATMIN, ATOH8, ATP10D, ATP11B, ATP13A2, ATP13A5, ATP2B4, ATP5F1E, ATP5IF1, ATP5MC2, ATP5ME, ATP5MF, ATP5MJ, ATP5MK, ATP5PD, ATP5PF, ATP5PO, ATP6V0B, ATP6V1B1, ATP8B2, ATP8B3, ATRN, ATXN1, ATXN1L, ATXN7L2, AUNIP, AUP1, AURKA, AURKAIP1, AURKB, AVL9, AVPR2, B3GNT4, B3GNT5, B3GNT9, B4GALNT4, BABAM1, BACE1, BACH1, BACH2, BAG2, BAMBI, BBC3, BBS2, BBS4, BBX, BCAR3, BCKDHB, BCL2L12, BEND5, BEND6, BHLHE22, BHMT2, BICC1, BICD1, BICRAL, BIRC5, BLM, BLOC1S1, BLTP1, BMP2, BMPR1A, BMPR2, BNC2, BOC, BOD1L1, BOP1, BORA, BRAF, BRD10, BRIP1, BRME1, BST2, BTF3L4, BTG1, BUB1, BUB1B, BUB3, C19orf12, C19orf33, C19orf44, C1QTNF2, C1QTNF7, C1R, C1S, C1orf50, C21orf58, C3orf62, C3orf80, C5AR2, C6orf141, C6orf62, C6orf89, C7, C8orf88, CA8, CAB39, CACHD1, CACNA1C, CACNA1G, CACNA1I, CACNG4, CALD1, CALN1, CAMK1D, CAMK2D, CAMK2N2, CAMSAP2, CAPN2, CAPN6, CARD19, CARS2, CASK, CASP3, CAST, CATSPERE, CAVIN1, CAVIN2, CBFA2T3, CBLC, CBX3, CC2D2A, CCDC106, CCDC112, CCDC122, CCDC18, CCDC71L, CCDC8, CCDC80, CCHCR1, CCN1, CCN2, CCN5, CCNA2, CCNB1, CCNB2, CCNE2, CCNF, CCNG1, CCS, CCSER2, CCT2, CCT5, CCT6A, CCT8, CD109, CD19, CD209, CD22, CD248, CD302, CD47, CD6, CDC14B, CDC20, CDC25A, CDC25C, CDC34, CDC42BPA, CDC42EP3, CDC45, CDC50A, CDC6, CDC7, CDCA2, CDCA3, CDCA4, CDCA5, CDCA7L, CDCA8, CDH23, CDHR3, CDIN1, CDK1, CDK14, CDK2AP2, CDK5, CDK5R1, CDK6, CDKL1, CDKN1A, CDKN1C, CDKN2D, CDKN3, CDT1, CELSR1, CELSR2, CELSR3, CENPA, CENPE, CENPF, CENPI, CENPK, CENPM, CENPN, CENPO, CENPU, CEP112, CEP120, CEP55, CEP85, CEP85L, CFAP298, CFI, CFL1, CH25H, CHAC1, CHAC2, CHAD, CHAF1B, CHCHD1, CHD9, CHEK1, CHIC1, CHL1, CHST3, CHST6, CHST8, CHSY3, CIB1, CILK1, CILP, CILP2, CISD2, CIT, CITED1, CKAP2, CKAP2L, CKMT2, CKS2, CLCA2, CLCN4, CLCN6, CLDN11, CLEC17A, CLEC4E, CLIP1, CLIP4, CLMP, CLN6, CLPP, CLPTM1L, CLSPN, CLSTN2, CLU, CMA1, CMYA5, CNDP2, CNIH2, CNIH3, CNKSR2, CNN1, CNN3, CNRIP1, CNST, CNTN1, CNTNAP1, CNTNAP2, COA1, COL14A1, COL16A1, COL17A1, COL1A2, COL22A1, COL25A1, COL3A1, COL5A1, COL5A2, COL6A1, COL6A2, COL6A3, COL6A6, COLEC11, COLEC12, COMMD4, COPE, COPS9, COQ2, COQ4, COQ5, CORO2A, CORO2B, COX5A, COX5B, COX6A1, COX6B1, COX7A2, COX7A2L, COX8A, CPA4, CPE, CPEB1, CPNE7, CPNE8, CPQ, CPSF3, CPXM1, CRAMP1, CREB3L2, CREB5, CREBBP, CREBRF, CRIM1, CRISPLD1, CRISPLD2, CRY2, CRYBG3, CSDC2, CSGALNACT1, CSNK2B, CSPG5, CSRNP1, CSRNP3, CST1, CST2, CTDSPL2, CTHRC1, CTPS1, CTR9, CTSG, CTSO, CTTNBP2, CTXN1, CWC22, CX3CL1, CXCL12, CXCR3, CXCR5, CXXC5, CYB561D1, CYB561D2, CYBRD1, CYP11A1, CYP20A1, CYP27B1, CYP2R1, CYP2U1, CYP4B1, CYP4F12, CYP4Z1, CYP7B1, CYRIA, DAB2, DACT3, DBF4, DBNDD1, DCAF13, DCAF15, DCHS1, DCHS2, DCLK1, DCLK2, DCN, DCP1B, DCUN1D3, DDB2, DDIAS, DDR2, DDRGK1, DDX39A, DDX56, DENND2B, DENND4A, DEPDC1, DEPDC1B, DEPDC5, DEPP1, DES, DESI2, DET1, DGKI, DHCR7, DHFR, DHFR2, DHPS, DHX38, DIAPH3, DIP2B, DIP2C, DIRAS3, DISP1, DKK2, DLC1, DLG2, DLGAP5, DMD, DMGDH, DMRT2, DNAAF2, DNAH6, DNAI3, DNAJA4, DNAJB11, DNAJB4, DNAJB5, DNAJC13, DNAJC24, DNAJC7, DNAJC9, DNM1, DNM3, DNMBP, DNPH1, DOCK1, DOK6, DOK7, DOLPP1, DONSON, DPAGT1, DPP3, DPP4, DPP8, DPT, DPY30, DPYD, DPYSL2, DPYSL3, DRAM1, DRAP1, DSC3, DSCC1, DSE, DSEL, DSN1, DST, DTL, DTYMK, DUSP19, DUSP28, DYNC2H1, DYNC2I2, DYNLL1, DYNLT1, DYRK1A, DZIP1, E2F1, E2F2, E2F5, E2F8, EBF1, EBF3, EBP, ECE2, ECHS1, ECI1, ECM2, ECRG4, ECT2, EDA, EDA2R, EDC4, EDEM2, EDF1, EDN1, EEA1, EEF1A2, EEF2K, EEPD1, EFHC2, EFNA5, EGFL6, EGFR, EGR2, EGR3, EHBP1, EHD4, EIF2S2, EIF3J, EIF4EBP1, EIF5AL1, ELF2, ELK3, ELMO3, ELN, ELOB, ELOF1, ELOVL4, EMC3, EMC9, EMILIN1, EMILIN2, EML1, EMP1, EMX2, ENAH, ENC1, ENDOG, ENHO, ENO3, ENOX1, ENPP5, ENTPD3, ENTR1, EOMES, EP300, EPB41L2, EPC1, EPCAM, EPHA2, EPHA3, EPHA8, EPHX4, EPOP, ERBB4, ERCC6L, ERICH3, ESCO2, ESM1, ESPL1, ESRRA, ESYT2, ETFB, ETS2, EVA1A, EVA1B, EVC, EVC2, EVI5, EXO1, EXOC6, EXOC6B, EXOSC4, EXOSC9, EXT1, EYA4, EZH2, F12, F2RL2, F3, FA2H, FADD, FADS2, FAM107A, FAM107B, FAM111B, FAM131B, FAM13A, FAM13C, FAM161B, FAM167A, FAM169A, FAM171B, FAM174C, FAM180A, FAM181B, FAM193A, FAM234A, FAM3C, FAM89B, FANCA, FANCD2, FANCF, FANCG, FANCI, FARSA, FAS, FAT1, FAT3, FAT4, FAU, FBLN1, FBLN2, FBLN5, FBLN7, FBN1, FBXL18, FBXL3, FBXL6, FBXO11, FBXO17, FBXO32, FBXO38, FBXO41, FBXO43, FBXO5, FBXW11, FBXW9, FCMR, FCN1, FCRL1, FCRL3, FDXR, FEN1, FER, FERMT1, FERMT2, FEZ1, FGF2, FGF7, FGGY, FHIP2A, FHL1, FHOD3, FIBIN, FIBP, FILIP1, FILIP1L, FKBP14, FKBP2, FKBP3, FKBP4, FKBP7, FKBP9, FLNA, FLNC, FLRT2, FLYWCH1, FMO4, FNDC1, FNDC10, FNDC3A, FNDC3B, FNDC4, FNDC5, FOLR2, FOSL1, FOXC1, FOXF1, FOXF2, FOXM1, FOXN3, FOXO1, FOXO3, FOXO4, FOXP2, FOXP3, FRAT2, FREM1, FRMD3, FRMD5, FRMD6, FRRS1, FRY, FSCN1, FSIP1, FSTL1, FTO, FUT1, FUT4, FZD7, GABPA, GABRB2, GADD45A, GADD45B, GADD45G, GALNT11, GALNT12, GALNT13, GALNT15, GALNT17, GAMT, GAPDH, GARRE1, GAS1, GAS6, GAS7, GATA6, GBP3, GBP6, GCNT4, GDF15, GDI1, GDPGP1, GEM, GEMIN7, GEMIN8, GEN1, GFRA1, GFUS, GGCX, GGH, GIGYF2, GINS1, GINS2, GINS3, GINS4, GIPC1, GLG1, GLI2, GLI3, GLIPR1, GLIPR2, GLIS1, GLIS3, GLRA3, GNAQ, GNG12, GNG2, GNG5, GOLGB1, GOLIM4, GOLM2, GON7, GOPC, GPAA1, GPATCH8, GPC6, GPM6A, GPNMB, GPR143, GPR156, GPR158, GPR161, GPR18, GPR65, GPR82, GPR88, GPRASP1, GPRASP2, GPRASP3, GPRIN1, GPT2, GPX8, GRAMD1A, GRAMD2A, GRAMD2B, GREB1, GREM2, GRHPR, GRIA1, GRID1, GRIK3, GRIP1, GRIP2, GRK6, GSN, GSTM5, GTF3A, GTSE1, GUCY1A1, GUF1, GXYLT2, GYPC, GZMK, H1-10, H2AX, H2AZ1, H3-3A, H6PD, HAAO, HABP4, HAGH, HAGHL, HAMP, HAND2, HAS1, HAS3, HASPIN, HAUS1, HAUS8, HBEGF, HCFC2, HCN2, HDC, HDDC3, HECTD2, HEG1, HELLS, HELZ, HEPH, HERC3, HES4, HES6, HEXIM2, HFE, HGF, HHEX, HIC1, HIF1A, HIGD2A, HIPK3, HIRA, HIVEP1, HIVEP2, HJURP, HLF, HM13, HMCN1, HMCN2, HMG20A, HMG20B, HMGB2, HMGB3, HMGN1, HMMR, HNRNPAB, HOMER1, HOOK2, HOOK3, HOXA3, HPGD, HPS6, HROB, HS3ST3A1, HS3ST3B1, HS6ST2, HSD11B2, HSH2D, HSPA12B, HSPA4L, HSPA8, HSPB6, HSPE1, HSPG2, HTATIP2, HTR2A, HTR7, HTRA1, HYAL3, HYCC1, HYLS1, IBSP, ICAM3, ICOS, ID4, IER5L, IFI16, IFI27L1, IFT172, IFT25, IFT43, IGDCC4, IGF1, IGF2, IGF2BP2, IGF2R, IGIP, IGSF1, IGSF10, IHO1, IL17D, IL17RB, IL17RD, IL1R1, IL1RAP, IL20, IL34, IL6, IMMP1L, IMPA2, INPP5F, INSIG2, INSM1, INTS11, IPO4, IQCJ-SCHIP1, IQGAP3, IQSEC3, IRAG1, IRF2BP2, IRF7, IRS2, ISCU, ISG20, ISM1, ISOC2, ITGA2, ITGA8, ITGAV, ITIH5, ITM2B, ITPA, ITPKB, ITPR1, ITPR3, ITPRIP, ITSN1, JADE1, JAG1, JAM2, JAM3, JCAD, JDP2, JHY, JMJD1C, JMY, JOSD2, JPT1, JRKL, KANSL1, KANSL1L, KATNAL1, KCNA1, KCNA6, KCNF1, KCNJ11, KCNJ12, KCNK1, KCNK15, KCNK6, KCNMB4, KCNQ3, KCNS2, KCTD12, KCTD16, KDELR1, KDM4B, KDM4C, KDM4D, KDM6A, KERA, KGD4, KHDRBS3, KHK, KIAA0825, KIAA1210, KIAA1217, KIAA1328, KIAA1549L, KIAA1586, KIDINS220, KIF11, KIF13A, KIF14, KIF15, KIF18A, KIF18B, KIF20A, KIF21A, KIF21B, KIF23, KIF24, KIF26B, KIF2C, KIF4A, KIF7, KIFC1, KIRREL1, KISS1R, KITLG, KLF12, KLF16, KLF5, KLF6, KLF7, KLF9, KLHDC7A, KLHL13, KLHL2, KLHL20, KLHL38, KLHL4, KLK4, KMT2A, KNL1, KNOP1, KNSTRN, KNTC1, KPNA2, KPNA5, KREMEN2, KSR1, KSR2, L3MBTL3, LAGE3, LAMA1, LAMA2, LAMB1, LAMC1, LAMTOR2, LAMTOR5, LARP6, LATS1, LATS2, LCA5, LCAT, LDB2, LDLRAD3, LEPR, LFNG, LGI2, LHFPL2, LIF, LIFR, LILRB5, LIMA1, LIMCH1, LIMK2, LIX1L, LMNA, LMNB1, LNP1, LONRF1, LOX, LPAR1, LPAR2, LPCAT2, LPP, LRATD1, LRCH1, LRCH2, LRCH3, LRFN4, LRFN5, LRIG3, LRP1, LRP4, LRP8, LRR1, LRRC17, LRRC24, LRRC45, LRRC4C, LRRC58, LRRC70, LRRK1, LRRK2, LRRN1, LRRN3, LRRN4CL, LRRTM2, LSAMP, LSM1, LSM11, LSM7, LTAP1, LTBP3, LUZP1, LUZP2, LY6D, LY6E, LYNX1, LYVE1, MAB21L1, MACF1, MACROD1, MAD2L1, MAD2L1BP, MAD2L2, MAFB, MAGEE1, MAGI2, MAMDC2, MAML1, MAML2, MAN1A1, MAN1C1, MAN2A1, MANF, MAOB, MAP1A, MAP1B, MAP1LC3C, MAP3K14, MAP3K4, MAP3K9, MAP4K4, MAP4K5, MAP6D1, MAP7D3, MAPKAPK2, MAPKBP1, MAPT, MARCHF8, MARCHF9, MARCKS, MARCKSL1, MASP1, MAST1, MAZ, MB21D2, MBD5, MBNL1, MBNL2, MBNL3, MBOAT1, MCC, MCM10, MCM4, MCM7, MCPH1, MCRIP2, MCTP2, MCTS1, MDFIC, MDGA1, MDM2, MED18, MED19, MEDAG, MEGF6, MEIS1, MEIS2, MELK, MEOX1, METTL16, METTL26, MEX3A, MFAP4, MFSD12, MGA, MGAT4B, MGMT, MICB, MICOS13, MICU3, MID1, MID2, MIDEAS, MIEN1, MIF, MINAR1, MITF, MKI67, MKLN1, MME, MMP1, MMP16, MMP19, MMP2, MMP23B, MMRN1, MN1, MOB3B, MORC4, MOSMO, MPDZ, MPND, MPST, MPZL1, MRAS, MRC1, MRC2, MRGPRF, MRPL12, MRPL13, MRPL14, MRPL17, MRPL20, MRPL23, MRPL27, MRPL32, MRPL41, MRPL51, MRPL52, MRPL54, MRPL57, MRPS12, MRPS18C, MRPS26, MRPS34, MS4A1, MS4A14, MSMB, MSRB3, MT-CO2, MT-ND6, MT1M, MTA2, MTCH2, MTCL1, MTHFD2, MTHFR, MTMR10, MTMR11, MTO1, MTR, MTUS1, MTX2, MUCL1, MVB12B, MXD3, MXRA5, MYB, MYBL1, MYBL2, MYBPC1, MYCBP2, MYDGF, MYEF2, MYH10, MYL3, MYL5, MYLK, MYO19, MYO1B, MYO1E, MYO9A, MYRIP, MYT1, MZT2A, MZT2B, N4BP3, NAA10, NAALAD2, NAALADL2, NADK, NADSYN1, NALCN, NAP1L2, NAP1L3, NATD1, NAV3, NBEA, NCAM1, NCAPG, NCAPH, NCOA1, NCOA2, NCOA3, NCOA7, NDC80, NDFIP1, NDN, NDNF, NDP, NDUFA1, NDUFA11, NDUFA12, NDUFA13, NDUFA3, NDUFA8, NDUFB1, NDUFB10, NDUFB11, NDUFB2, NDUFB3, NDUFB7, NDUFB9, NDUFC2, NDUFS3, NDUFS5, NDUFS7, NDUFS8, NDUFV3, NECTIN3, NEDD8, NEDD9, NEFH, NEFL, NEFM, NEGR1, NEIL3, NEK10, NEK2, NEK7, NEURL1, NEXN, NFAT5, NFATC2IP, NFATC3, NFATC4, NFE2L2, NFIB, NFIL3, NFIX, NFKBIA, NHERF1, NHSL1, NHSL2, NICOL1, NID1, NKAIN1, NKX6-1, NLGN2, NME1, NMT2, NOP10, NOP56, NOP58, NOSIP, NPAS3, NPAT, NPDC1, NPTX2, NPW, NPY1R, NPY5R, NR2C2AP, NR2F1, NR3C1, NR3C2, NR4A1, NR4A3, NRARP, NRK, NRP1, NSD2, NT5E, NTAQ1, NTHL1, NTN4, NTN5, NTRK2, NUAK1, NUDT11, NUDT2, NUDT22, NUDT4, NUDT5, NUF2, NUP210, NUP62, NUSAP1, NXN, NYNRIN, OAF, OCIAD2, OGN, OIP5, OLFML1, ORC6, ORMDL2, OSBPL9, OSR1, OSR2, OTUB1, OXSM, P2RX5, P2RY11, P3H1, P3H3, P4HA3, PABPC4L, PABPN1, PAFAH1B3, PAM, PAPLN, PAPPA, PAPSS2, PAQR4, PARD3B, PARD6G, PARM1, PARVA, PAX5, PBDC1, PBK, PBXIP1, PCDH18, PCDH7, PCDHA10, PCDHA6, PCDHB10, PCDHB11, PCDHB12, PCDHB14, PCDHB16, PCDHB4, PCDHB5, PCDHB7, PCDHGA12, PCDHGA2, PCDHGA3, PCDHGA5, PCDHGA6, PCDHGA9, PCDHGB2, PCDHGB6, PCDHGB7, PCDHGC3, PCGF5, PCLAF, PCNP, PCNX1, PCOLCE, PCP2, PCSK1, PCSK5, PCYT1B, PDCD5, PDE1A, PDE3A, PDE4B, PDE4D, PDE6D, PDE7B, PDGFD, PDGFRA, PDGFRB, PDGFRL, PDK4, PDP1, PDS5B, PDZD2, PDZD8, PDZK1, PDZRN3, PDZRN4, PEAK1, PELI2, PER1, PER2, PERP, PET100, PEX3, PFDN6, PFKL, PFN1, PGAP1, PGLS, PGM5, PGP, PHACTR2, PHEX, PHF2, PHF20L1, PHF3, PHGR1, PHKG2, PHLDA1, PHLDA3, PHLDB2, PHLPP1, PHTF1, PI3, PIANP, PIAS1, PIBF1, PID1, PIF1, PIGF, PIGK, PIH1D1, PIK3CA, PIK3R1, PIK3R4, PIM1, PIMREG, PIN1, PIN4, PIP4P2, PITX2, PJA2, PKD2, PKIA, PKMYT1, PKP1, PLA2G10, PLA2G4A, PLA2R1, PLAC9, PLAGL1, PLCB1, PLCD1, PLCL2, PLD1, PLEK2, PLEKHA3, PLEKHF1, PLEKHG1, PLEKHH1, PLEKHH2, PLEKHJ1, PLEKHM1, PLEKHM3, PLK1, PLK2, PLK3, PLK4, PLP2, PLPP1, PLPP3, PLPP7, PLPPR3, PLS3, PLSCR4, PLTP, PLXDC2, PLXNA2, PLXNB2, PNMA8B, PNP, PNPLA3, POC1A, PODN, POGLUT2, POGLUT3, POLB, POLD2, POLD4, POLE2, POLH, POLK, POLQ, POLR1C, POLR1G, POLR2G, POLR2H, POLR2I, POLR2M, POMP, POP7, POU2AF3, POU6F1, PPAN, PPARA, PPARGC1A, PPFIA2, PPFIBP1, PPHLN1, PPIA, PPIC, PPIP5K1, PPM1D, PPM1G, PPM1J, PPP1CA, PPP1R12A, PPP1R12B, PPP1R14B, PPP1R16A, PPP1R3B, PPP1R3C, PPP1R3G, PPP2CB, PPP2R3A, PPP3CA, PPP3CC, PPP4C, PQBP1, PRC1, PRDM2, PRDM5, PRDM6, PRDM8, PRDX1, PREB, PRELID1, PREX1, PRICKLE1, PRICKLE2, PRKAA1, PRKACB, PRKCA, PRKD1, PRKD3, PRKG1, PRKG2, PRKN, PRKRA, PRMT1, PRMT9, PRNP, PROS1, PROSER3, PRPF8, PRR11, PRR16, PRR19, PRR5L, PRRC2C, PRRG1, PRRG3, PRRG4, PRRX1, PRSS12, PRSS21, PRTFDC1, PRTG, PRXL2B, PSMA1, PSMA4, PSMA5, PSMB3, PSMC3IP, PSMD8, PSPN, PSRC1, PTCHD4, PTGFR, PTGFRN, PTGIS, PTGS2, PTMA, PTN, PTPN13, PTPN14, PTPN18, PTPN21, PTPRD, PTRH1, PTRH2, PTRHD1, PTTG1, PTX3, PXDC1, PYCR3, PYGO1, QKI, RAB11FIP2, RAB11FIP5, RAB23, RAB29, RAB38, RAB3B, RAB3GAP1, RAB3IL1, RAB4B, RAB8B, RABAC1, RABL6, RACGAP1, RAD51, RAD51AP1, RAD54L, RAI14, RALY, RAN, RANGAP1, RAPGEF2, RAPGEFL1, RAPH1, RASA3, RASAL2, RASD1, RASGRP1, RASSF9, RBBP7, RBFA, RBFOX2, RBL2, RBM43, RBMS1, RBMS3, RBPJ, RBX1, RCAN1, RCC1, RCCD1, RCE1, RCN3, RECK, RECQL4, REEP4, REV3L, RFC4, RFTN2, RFX7, RFXANK, RGL1, RGMA, RGS1, RGS16, RGS22, RHBDD1, RHBDD3, RHOU, RIC1, RIMS4, RIN2, RIPPLY3, RMI1, RMI2, RMND5B, RNASEH2A, RNASEH2C, RNASEL, RNASET2, RND3, RNF111, RNF113A, RNF144A, RNF150, RNF169, RNF181, RNF185, RNF217, RNF223, RNFT2, RNPEPL1, ROBO1, ROBO2, ROCK2, ROR1, ROR2, RORA, RORB, RPL17, RPL18, RPL28, RPL29, RPL35, RPL36AL, RPL39, RPP25L, RPS2, RPS26, RPS6KA3, RPS6KC1, RRAD, RRM2, RRM2B, RSPO1, RTKN2, RTL10, RTN3, RTN4R, RTRAF, RUNX1T1, RUNX2, RUSC2, RYBP, RYR2, RYR3, SAC3D1, SACK1D, SACS, SAMD1, SAMD4A, SAMD5, SAMD8, SAMTOR, SANBR, SAPCD2, SATB2, SAV1, SBF2, SBK1, SBK2, SC5D, SCAF8, SCAND1, SCAPER, SCARA3, SCG2, SCG5, SCN2A, SCN2B, SCN3A, SCN7A, SCNM1, SCO2, SCRN1, SCUBE1, SDF2L1, SDSL, SEC11C, SEC14L2, SEC23A, SEC61B, SEC61G, SECISBP2L, SELE, SELENOP, SELENOS, SELP, SEMA3A, SEMA3D, SEMA3E, SEMA4D, SEMA5A, SEMA6D, SENP6, SEPTIN11, SEPTIN3, SEPTIN8, SERINC1, SERPINA1, SERPINA6, SERPINB5, SERPINE1, SERPING1, SERTAD2, SESN1, SESTD1, SETBP1, SETX, SFRP2, SFRP4, SFXN2, SFXN4, SGCB, SGCD, SGCE, SGK1, SGK3, SGMS1, SGMS2, SGO1, SGO2, SGSH, SH2D1A, SH3BP1, SH3BP5, SH3D19, SH3PXD2A, SH3PXD2B, SH3TC2, SHANK1, SHARPIN, SHF, SHISAL1, SHMT2, SHOX2, SHPRH, SHROOM1, SIGIRR, SIVA1, SKA1, SKA3, SLC12A4, SLC12A6, SLC12A9, SLC16A2, SLC16A4, SLC17A7, SLC17A9, SLC19A1, SLC1A5, SLC22A4, SLC25A15, SLC25A19, SLC25A33, SLC25A39, SLC25A5, SLC27A2, SLC28A3, SLC29A1, SLC29A2, SLC2A12, SLC2A13, SLC2A3, SLC2A8, SLC30A2, SLC30A4, SLC33A2, SLC35A5, SLC35E2B, SLC35G2, SLC37A4, SLC39A10, SLC39A3, SLC39A4, SLC41A2, SLC4A2, SLC4A7, SLC52A2, SLC60A1, SLC6A11, SLC7A5, SLC9A6, SLIRP, SLIT2, SLIT3, SLITRK6, SLK, SMAD5, SMAD9, SMARCA1, SMARCA2, SMC4, SMG6, SMIM10, SMIM22, SMIM26, SMKR1, SMO, SMOC1, SMOC2, SMPDL3B, SNAI2, SNCAIP, SNRPA, SNRPB, SNRPB2, SNRPD1, SNRPE, SNRPG, SNTB2, SNX13, SNX18, SNX21, SNX27, SNX9, SOBP, SOCS1, SOCS2, SOCS5, SOCS7, SOD1, SORCS2, SOS1, SOWAHA, SOWAHB, SOX12, SOX6, SP1, SP4, SPAG5, SPAG9, SPARC, SPARCL1, SPART, SPATA18, SPATS2L, SPC24, SPC25, SPCS1, SPIN1, SPINDOC, SPINK8, SPON1, SPON2, SPOUT1, SPRY1, SPRY2, SRGAP1, SRPX, SRSF12, SRSF2, SRSF7, SSC5D, SSPN, SSR4, ST3GAL2, STAC, STAG1, STARD10, STARD9, STAT5B, STEAP2, STEAP4, STIL, STIM2, STIP1, STK26, STK32A, STK35, STMN1, STOM, STON1, STOX2, STRBP, STS, STXBP2, STXBP5, STXBP6, SUFU, SULT1C4, SURF1, SURF2, SVEP1, SVIL, SVOPL, SWSAP1, SYNE1, SYNE3, SYNE4, SYNGR3, TAB2, TACC1, TACC3, TAF1, TAF3, TAF8, TAFA2, TALDO1, TANGO6, TBC1D16, TBC1D2B, TBC1D8B, TBCB, TBCC, TBCEL, TBX15, TBX18, TBX5, TCEAL1, TCEAL2, TCEAL7, TCF12, TCF19, TCF7L1, TCF7L2, TCIM, TCP11L2, TEAD1, TEDC1, TEDC2, TENM3, TENT5A, TESMIN, TET1, TET2, TEX264, TFAP4, TFDP2, TFF1, TFF3, TFPT, TFR2, TGFA, TGFB3, TGFBR2, TGFBR3, TGIF2, THBD, THEM6, THRA, THRB, TIAM2, TICRR, TIFA, TIGD3, TIMCC, TIMELESS, TIMM10, TIMM13, TIMM17B, TIMM23, TIMM8B, TIMP1, TIMP2, TJP1, TJP2, TK1, TKT, TLCD1, TLCD4, TLE4, TLN2, TLR10, TLR3, TM7SF2, TMC5, TMCC3, TMEM117, TMEM119, TMEM121B, TMEM125, TMEM130, TMEM131, TMEM132C, TMEM132E, TMEM134, TMEM145, TMEM147, TMEM156, TMEM200A, TMEM200C, TMEM201, TMEM215, TMEM223, TMEM229B, TMEM238, TMEM240, TMEM245, TMEM258, TMEM43, TMEM59L, TMEM64, TMEM8B, TMEM92, TMEM97, TMPRSS2, TMPRSS4, TMTC1, TMTC2, TMTC4, TMUB1, TMX4, TNC, TNF, TNFAIP3, TNFRSF10B, TNFRSF10C, TNFRSF18, TNFRSF19, TNKS, TNKS2, TNNT3, TNRC6B, TNS1, TNS2, TNXB, TOMM40, TONSL, TOP1MT, TOP2A, TOP6BL, TOR1AIP1, TOR2A, TOX, TP53BP2, TP73, TPD52, TPI1, TPRKB, TPSG1, TPST1, TPX2, TRABD, TRABD2B, TRAF3, TRAF3IP3, TRAF7, TRAM2, TRAPPC3, TRAPPC6A, TRH, TRIB3, TRIM11, TRIM2, TRIM22, TRIM25, TRIM26, TRIM27, TRIM28, TRIM36, TRIM9, TRIP10, TRIP13, TRO, TROAP, TRPC1, TRPM7, TRPT1, TSC22D1, TSC22D2, TSEN54, TSG101, TSHZ1, TSHZ2, TSHZ3, TSPAN11, TSPAN17, TSPAN8, TSPYL2, TSPYL5, TST, TTBK2, TTC23, TTC23L, TTC28, TTC9C, TTK, TTLL12, TUB, TUBA1B, TUBA1C, TUBB4B, TUBG1, TWIST1, TWIST2, TXN, TXNDC12, TXNDC17, TXNIP, TXNL1, TXNL4A, TYW1B, UBALD1, UBE2C, UBE2E2, UBE2E3, UBE2S, UBE2T, UBL3, UBL5, UBR1, UBR2, UBR3, UBTD2, UBXN7, UCK2, UHRF1, ULK3, UNC119, UNC5C, UPF1, UQCC2, UQCC3, UQCC6, UQCR10, UQCR11, USP25, USP51, USP53, UST, UTRN, UVRAG, VAMP8, VASH2, VASN, VDAC3, VEPH1, VGLL3, VGLL4, VIM, VMP1, VNN1, VPS11, VPS13C, VPS28, VRK2, VSNL1, VSTM4, VWCE, WDFY1, WDR62, WDR72, WDR76, WDR83, WLS, WNT11, WSCD2, WWOX, WWP2, WWTR1, XG, XIAP, XPC, XPNPEP2, XRCC1, XRCC3, YAP1, YBX2, YDJC, YIF1B, YKT6, YPEL4, YTHDF2, ZBED3, ZBED4, ZBTB10, ZBTB12, ZBTB20, ZBTB21, ZBTB3, ZBTB39, ZBTB4, ZC2HC1A, ZC3H12B, ZC3H13, ZC3HAV1, ZCCHC14, ZCCHC24, ZDBF2, ZDHHC1, ZDHHC12, ZDHHC14, ZDHHC15, ZDHHC21, ZDHHC23, ZDHHC4, ZEB1, ZEB2, ZFAND5, ZFHX4, ZFP30, ZFP36, ZFP36L1, ZFP36L2, ZFP37, ZFP90, ZFPL1, ZFPM2, ZFTA, ZFYVE1, ZFYVE9, ZMAT3, ZMYND10, ZMYND11, ZMYND15, ZNF101, ZNF12, ZNF121, ZNF124, ZNF148, ZNF200, ZNF25, ZNF267, ZNF280D, ZNF296, ZNF335, ZNF367, ZNF385D, ZNF391, ZNF423, ZNF436, ZNF438, ZNF443, ZNF462, ZNF468, ZNF469, ZNF473, ZNF48, ZNF483, ZNF511, ZNF521, ZNF532, ZNF544, ZNF563, ZNF581, ZNF593, ZNF608, ZNF682, ZNF695, ZNF697, ZNF701, ZNF704, ZNF711, ZNF726, ZNF736, ZNF749, ZNF77, ZNF786, ZNF79, ZNF799, ZNF823, ZNF843, ZNF92, ZNFX1, ZNHIT3, ZSCAN12, ZSCAN16, ZSCAN9, ZSWIM8, ZWINT, ZYG11B

Column: 41523_2022_428_MOESM5_ESM.xlsx-all_variants_final_germline2_tx-Unnamed_16
Caption: mutations and copy number alterations responsible for the observed transcriptomic changes (Supplementary data files **4**)  Supplemental data set 4
Genes (995): AADAC, AASS, ABCA13, ABCA2, ABCA4, ABCA8, ABCA9, ABCC1, ABCC10, ABCC8, ABCD1, ABI3, ACACB, ACAP1, ACSL1, ACTB, ACTR3B, ADAMTS12, ADAMTS20, ADAMTS7, ADAR, ADD1, ADD2, ADD3, ADGRA1, ADGRG2, ADGRG4, ADRB2, AFF2, AGFG1, AGO2, AGO3, AHCTF1, AKAP1, AKAP13, AKAP9, AKNA, ALDH1L2, ALG9, ALOX12, AMOT, AMTN, ANK2, ANKK1, ANKMY2, ANKRD34B, ANKRD36C, ANKRD45, ANKS3, ANKUB1, ANTXRL, ANXA13, AP1G1, AP2A2, AP3M1, AP5Z1, APBA3, APC, APLP1, APOBR, APOF, APP, AQP7, ARFGAP3, ARHGAP10, ARHGAP6, ARHGAP9, ARHGEF10, ARHGEF25, ARID1A, ARMCX4, ARMH3, ASAH1, ASAP1, ASB11, ASIC3, ASMT, ASXL2, ATAD2B, ATAD5, ATCAY, ATE1, ATF6B, ATG2B, ATL1, ATM, ATP1A2, ATP1B3, ATP2A2, ATP4A, ATP6V0A2, ATP6V1B2, ATXN7L1, B3GNT9, BBS10, BCL2L11, BDNF, BHLHE41, BPIFB4, BRCA2, BRMS1, BSN, BTNL2, C1orf198, C2, C2orf78, C4orf50, CACNA1C, CACNA1F, CACNA1I, CACNA2D1, CACNA2D3, CADPS2, CAGE1, CAMTA2, CAP1, CAT, CBFA2T3, CBFB, CBX2, CBX4, CCDC18, CCDC27, CCDC74A, CCDC85A, CCDC88C, CCDC93, CCL7, CCNB3, CCT8L2, CD2AP, CD33, CDC25A, CDC27, CDC42BPA, CDCA2, CDH1, CDH18, CDH6, CDK11A, CDKN1B, CDR2, CDT1, CEACAM1, CEP164, CEP170, CEP295, CEP76, CETP, CFAP47, CFB, CFHR4, CHD1, CHKB, CHL1, CHST11, CLASP1, CLEC18B, CLEC1A, CLEC3A, CLK1, CNGA3, CNPY2, CNST, CNTNAP5, COG3, COL11A1, COL12A1, COL22A1, COL4A4, COL5A1, COL6A1, COL6A3, COL7A1, COQ5, CPAMD8, CPLANE2, CPLX1, CPOX, CRHR1, CRIM1, CRISP3, CROCC, CRTC3, CRYBG3, CS, CSDC2, CSMD1, CSMD2, CTNNA2, CTNNB1, CTNND2, CUL2, CUL3, CUL9, CUX1, CUX2, DAAM1, DARS2, DBN1, DCAF1, DCAF4L2, DCAF8L1, DCLK3, DCLRE1A, DDX17, DDX53, DEPDC4, DEPDC5, DHRS13, DHRS7C, DHX57, DIAPH2, DICER1, DIP2B, DIP2C, DLAT, DMAC2, DMKN, DMRTC2, DNAAF11, DNAH17, DNAH2, DNAJA2, DNAJC7, DOT1L, DPP6, DPPA2, DRC3, DRC9, DRD5, DSCAM, DSEL, DSG3, DUT, DYNC1H1, DYNC2H1, DZANK1, DZIP1, ECE2, ECHDC3, EFHC2, EGFL6, EHBP1, EIF2AK4, ELAPOR1, ELMO1, ELOA2, EMILIN1, EMILIN2, ENPP3, ENPP6, EPB42, EPHA6, EPHA7, EPHX3, EPN3, EPX, ERAP2, ERBB2, ERBIN, ESAM, ESYT3, ETNK2, EVI5L, EXOC3, F2, FAHD2A, FAM120A, FAM135B, FAM13B, FAM185A, FAM47A, FAM90A1, FANCI, FAR1, FARP2, FASTK, FAT3, FBN2, FBN3, FBXO10, FBXO15, FBXO16, FBXO17, FBXO32, FCRL1, FDXACB1, FEM1B, FER1L6, FGF21, FHIP1A, FKBP6, FLNA, FLNC, FNBP4, FOXA1, FOXB2, FOXE1, FOXE3, FOXK2, FOXQ1, FRG1, FRG2B, FRMPD1, FSIP2, FSTL1, FTO, FUT5, FYB2, FZD10, FZD9, GABBR1, GABBR2, GABRA4, GABRQ, GAD2, GADL1, GAL3ST3, GALNT16, GALNT5, GALNT8, GAPDH, GAS2L2, GATA3, GDF7, GET4, GIT2, GJB3, GLI1, GLI3, GNAO1, GNRHR, GP5, GPATCH1, GPC3, GPR108, GPR137B, GPR162, GPR183, GPR31, GPR65, GPRASP3, GPRIN3, GPSM1, GREB1L, GRID2IP, GRIK4, GRIK5, GRM7, GSN, GSTM5, GSTO1, GTF2IRD1, GTF3C4, GUCY1A2, H2BW1, H3C2, HABP4, HADHA, HADHB, HAO2, HAUS5, HAUS7, HBG2, HCN1, HDAC5, HDAC6, HDC, HEG1, HELQ, HEPACAM, HERC1, HERC6, HERPUD1, HJURP, HK3, HMCN2, HMGB4, HMOX1, HNF4A, HNRNPK, HOOK1, HOXB8, HP1BP3, HSBP1L1, HSPA4L, HSPA8, HSPG2, HUWE1, HYAL4, IGF1R, IGHMBP2, IGSF11, IL12RB1, IL20RB, IMPG1, INO80D, INPP5B, INPP5D, INPP5E, IPO8, IREB2, IRF3, IRF7, IRX4, ISCU, ISM2, ITGA10, ITGA5, ITGB4, ITPR1, ITPR3, ITPRID2, ITPRIPL2, JAG1, JMJD1C, KCNA6, KCNAB3, KCND2, KCNG4, KCNH8, KCNT1, KCNV2, KIAA0825, KIAA0930, KIAA2013, KIF1B, KIF21A, KIF26B, KIF4A, KIFAP3, KIT, KLC2, KLF16, KMT2B, KMT2C, KPNA6, KRT1, KRT6C, KRT85, KRTAP2-2, KRTAP9-4, KSR2, L1TD1, L3MBTL3, LAMA2, LAMC2, LAMC3, LARGE2, LATS1, LCA5L, LCORL, LDB2, LHFPL2, LILRB1, LILRB3, LIN9, LINGO4, LMO4, LRIG2, LRP1, LRP1B, LRP2, LRPPRC, LRRC26, LRRC37B, LRRC7, LRRC8E, LRRCC1, LRRD1, LRTM3, LTB4R, LTC4S, MAB21L3, MACF1, MADD, MAEA, MAN2A1, MAN2B2, MANBA, MAP1B, MAP2K7, MAP3K1, MAP3K15, MAP3K6, MAP4, MAP4K5, MAPK11, MAPK12, MARCHF1, MARK2, MATN2, MBOAT7, MCF2, MCM3, MED16, MED26, MET, MEX3A, MFN1, MGA, MICALL2, MINDY2, MIPEP, MKRN1, MLPH, MMRN1, MMS22L, MON2, MOV10L1, MPLKIP, MPRIP, MRC2, MRPL17, MRPL34, MRPS35, MTHFD2, MTOR, MUC12, MUC16, MUC17, MUC2, MUC4, MUC5B, MUCL3, MVP, MYBPC2, MYCBP2, MYH2, MYL10, MYO15A, MYO18A, MYO1E, MYO6, MYO7A, MYOF, MYOM1, MYOM2, MYRIP, NAGPA, NAPG, NAV3, NBEAL2, NBPF1, NBPF10, NBPF14, NBPF15, NCF4, NCOA4, NCOR1, NCOR2, NDC1, NEB, NECTIN1, NEO1, NEURL1, NEXMIF, NFRKB, NHS, NHSL1, NKTR, NLGN4X, NLRP9, NOC2L, NOD1, NOP56, NOS3, NOTCH4, NPAS4, NPIPB11, NPR1, NR0B2, NR6A1, NRP1, NRXN1, NSD3, NT5C2, NTN5, NTS, NUCB2, NUDT21, NUP160, NUP210, NUP93, NWD1, NXN, OBSL1, ODAD2, OLA1, OLR1, OPA3, OR10G2, OR1L4, OR2F1, OR2J2, OR2T10, OR4C5, OR51G1, OR5W2, OR6C3, OR6Y1, OR8B8, OR8H2, OSBPL9, OVCH1, OXTR, P2RY14, P2RY8, PADI4, PAGE5, PAPPA, PARD6G, PARVA, PATE4, PCDH15, PCDHA1, PCDHA7, PCDHGA6, PCDHGB1, PCK1, PCNX1, PCSK9, PDE2A, PDE3A, PDGFRA, PGM2, PGR, PGRMC2, PHAX, PHLDA1, PI16, PICALM, PIEZO2, PIGC, PIGY, PIK3CA, PIN4, PIP4P1, PIWIL1, PKN1, PLCE1, PLEC, PLEKHG3, PLEKHG6, PLOD3, PLPP3, PLXNA2, PLXNA3, PMM2, PMP22, PMS1, PNLIP, PNLIPRP1, PNPLA2, PNPLA7, PNRC1, POLQ, POLR1E, POLR3E, POLR3K, POLRMT, POM121C, POP1, POPDC1, POTEI, POTEJ, PPARGC1A, PPFIBP2, PPP1R37, PPP1R3E, PREX1, PREX2, PRICKLE1, PRICKLE2, PRKCH, PRKDC, PRM2, PRPF40A, PRPS1L1, PRR14L, PRR5L, PRSS33, PSG1, PSG8, PTGER3, PTPRH, PTPRO, PUDP, PUS7, QRICH2, RAB3GAP1, RAB3IL1, RAD21, RAG1, RANBP2, RASA2, RBBP4, RBBP7, RBM33, RBM46, RBMXL1, RCOR3, RECK, RESF1, RFX6, RFX7, RFXANK, RGL3, RGPD8, RGS8, RIC1, RIMBP3, RIMS2, RIMS4, RIPK1, RMP64, RNF111, RNF26, RORC, RP1, RPL26, RPL27A, RPL3, RPP25L, RPS3, RREB1, RUFY1, RUNX1, RUSC2, RUVBL2, RXFP3, RXYLT1, RYR2, SALL3, SAMD15, SAP30, SARS2, SAXO1, SBF1, SCAF1, SCAMP3, SCAMP5, SCAP, SCEL, SCG3, SCN1A, SCN2A, SCN3A, SCN9A, SDAD1, SELENOO, SEMA4B, SEMG1, SENP1, SENP2, SEPSECS, SERPINA3, SETDB2, SETMAR, SFI1, SFPQ, SGSH, SH2B3, SH3GL3, SH3KBP1, SH3RF3, SHANK2, SIDT1, SIGLEC1, SIGLEC7, SIM1, SIM2, SIPA1L1, SKA2, SKOR1, SLAMF9, SLC10A5, SLC1A6, SLC20A2, SLC22A3, SLC22A6, SLC25A2, SLC26A3, SLC26A7, SLC27A3, SLC29A2, SLC2A10, SLC2A5, SLC30A5, SLC38A6, SLC39A11, SLC5A5, SLC7A10, SLC8A1, SLC9A5, SLC9B1, SLCO4A1, SLF1, SMAD6, SMAP1, SMARCA5, SMIM24, SMYD1, SOBP, SORCS2, SOX7, SPAG17, SPANXC, SPEG, SPEN, SPI1, SPIDR, SPTA1, SPTB, SPTBN4, SPTBN5, SRPX, SRRD, SRRM2, SSR4, ST6GAL1, STAB1, STOX2, STRA8, SUCLG1, SUPT16H, SYDE1, SYN1, SYNGAP1, SYT11, SYTL3, TAF1L, TAF4, TAF5L, TAF7L, TAFA2, TARBP1, TAS2R19, TAS2R43, TBC1D2, TBC1D31, TBX20, TBX3, TBXAS1, TCHH, TDRD15, TDRD6, TEAD4, TEKT5, TELO2, TENM1, TET1, TFB2M, TFPI, TG, TGIF2LX, TGM6, THAP4, THOC2, TK2, TLL2, TM9SF4, TMEM121B, TMEM127, TMEM132C, TMEM161A, TMEM255A, TMEM266, TMEM41B, TMEM67, TMF1, TMPPE, TNFRSF12A, TNFSF18, TNIP3, TNKS, TNN, TNPO1, TNRC6A, TOP1, TP53, TPTE2, TPX2, TRA2B, TRAK1, TRERF1, TREX2, TRIM7, TRIML2, TRMT2B, TROAP, TRPC4, TRPM7, TSC1, TSC22D4, TSPAN4, TTBK1, TTC12, TTC21B, TTC3, TTLL8, TTN, TULP2, TVP23C, TYK2, TYMP, UBE2G1, UBE2Q2, UBE2S, UBN1, UBTD1, UGT1A4, UGT3A1, ULBP2, UMODL1, UNC45B, UNC93B1, UNKL, URB2, USH2A, USHBP1, USP10, USP29, USP35, USP7, USP9X, UTP14A, UXS1, VAPB, VAV1, VGLL4, VNN1, VPS13D, VPS28, VPS4A, VPS4B, VPS50, VSIR, VWA8, VWDE, WARS1, WDR1, WDR48, WDR64, WDR97, WDTC1, WIZ, XBP1, XIAP, XK, XKR4, YTHDF3, ZAN, ZAP70, ZBBX, ZBTB7C, ZBTB8A, ZC2HC1A, ZC3H3, ZFP30, ZFP36L1, ZFPM2, ZIC3, ZIM2, ZKSCAN2, ZMAT4, ZNF133, ZNF136, ZNF143, ZNF195, ZNF200, ZNF227, ZNF268, ZNF33B, ZNF358, ZNF440, ZNF451, ZNF469, ZNF521, ZNF543, ZNF544, ZNF572, ZNF611, ZNF662, ZNF7, ZNF711, ZNF805, ZNF808, ZNF891, ZP1, ZRANB3, ZRSR2, ZSCAN29, ZSWIM8
